Gene lists read by software from the paper's tables and supplementary files (Rummagene). Names were converted to human gene symbols, whatever the organism studied; row order is not kept.

Genes (80): AIMP1 BMP2 C5 CCL1 CCL17 CCL2 CCL20 CCL21 CCL22 CCL3L1 CCL4 CCL5 CCL8 CCR1 CCR10 CCR2 CCR3 CCR4 CCR5 CCR7 CD40LG CD70 CSF1 CSF2 CSF3 CXCL10 CXCL11 CXCL12 CXCL2 CXCL8 CXCL9 CXCR2 CXCR4 FASLG FLT3LG IFNG IL10 IL10RA IL10RB IL12B IL15 IL16 IL17A IL17B IL17F IL18 IL18R1 IL1A IL1B IL1RN IL21 IL23A IL27 IL2RB IL2RG IL33 IL4 IL4R IL5 IL5RA IL6 IL6R IL6ST IL7 IL7R IL9 IL9R LIF LTA LTB MIF NAMPT OSM SPP1 TGFB2 TNF TNFRSF11B TNFRSF13B TNFSF4 VEGFA
Column: v1.xml-Table_1-Unnamed_0; v1.xml-Table_2-Unnamed_0

Paper: PMC5975219
